Paper: PMC10874865
Gene lists read by software from the paper's tables and supplementary files (Rummagene). Names were converted to human gene symbols, whatever the organism studied; row order is not kept.

Column: mmc3.xlsx-Database_TF_revised-TF
Genes (337): NCOA1, KLF15, FOXO1, ATF3, TEAD1, PPARG, BCL11A, FOXA1, ZFPM1, DLX3, THAP1, HNF1A, NR1I2, GFI1B, MEF2C, CTCF, TFCP2L1, CREB3L2, NFE2L3, SOX2, ERG, SOAT1, GATA3, OLIG2, NKX2-6, ZEB1, FOXP4, KLF5, RFX2, SALL4, GRHL2, CUX2, LYL1, ARNT, CEBPA, NR4A2, GATA4, IKZF1, NFATC3, MITF, SPDEF, BATF3, PURA, MAFA, NKX2-2, NR3C1, TET2, ZEB2, EGR3, TCF3, HES1, NUPR1, PTF1A, PRDM1, MYC, POU2F2, DLX1, FOXP1, RUNX2, POU3F3, YY1, BACH2, HES5, HAND2, GATA6, NEUROG3, ELK3, ASCL1, ELF4, SNAI2, IRF1, KLF1, TOX2, FEZF1, ETV2, PAX3, SALL3, PAX6, ONECUT2, HLF, NFIX, TOX, KLF6, GABPA, JUND, ELF5, IRF5, SOX4, NFIA, NKX2-5, HOXA9, NPAS4, GSX1, PPARA, TCF7, TFE3, TCF7L2, FOXA2, CEBPB, PITX3, SP3, BCL6, EGR1, STAT5A, RXRA, EBF1, REST, MAFB, MAF, HSF1, ETV1, GATA1, CDX2, TCF4, POU3F2, FOXG1, GFI1, TP53, MYOG, MEOX2, EGR2, PAX4, DACH1, GRHL3, E2F4, DLX6, HEY1, LEF1, MEF2A, VDR, ATF6, AIRE, TFAP2C, SPIB, JUNB, BACH1, CARM1, NKX2-1, NFKB1, FOXN1, OTP, HNF1B, SPI1, SMAD5, ONECUT1, IRF4, XBP1, MEIS2, NFE2L2, KLF2, HIF1A, NFE2L1, RARA, BNC1, BCL11B, SCX, JDP2, NFIL3, INSM1, TP63, NR1H3, HNF4A, BHLHA15, E2F1, BHLHE23, GRHL1, SREBF2, SP6, MYF6, RORC, GLI3, SOX17, STAT5B, MYT1L, SMAD1, MRTFA, FOXD1, ETV5, ELF3, HLX, OLIG1, MKX, BARX1, NOTCH3, EBF2, PDX1, RELB, USF1, FOXM1, FEZF2, GATA2, FOS, SOX10, PPARD, SOX13, ATOH8, LMX1B, FOXI1, CITED2, OVOL1, SMARCA4, SRF, ESRRA, RUNX3, ESR1, RBPJ, SOX5, SP7, RUNX1, SOX14, POU3F1, RARG, REL, AR, SOX6, GLI1, E2F2, SALL1, TBX5, EBF3, NR5A2, EN1, SP1, CEBPE, NEUROD1, POU4F3, RFX6, ELF1, WT1, TBX15, PRDM16, PAX9, FOXJ1, EMX2, IRF2, CASZ1, ETS2, SMAD4, MYRF, SREBF1, MYB, TFAM, PROX1, CREB3L3, BHLHE41, DLX5, STAT1, AHR, ARX, KLF10, EOMES, NFE2, NFATC1, TBX21, SOX8, MRTFB, IRF3, LHX6, ATF2, HOXC8, SATB1, RORB, ZNF148, RELA, FOSL2, LHX2, TCF21, NRF1, IRF8, JUN, MECOM, EPAS1, ATOH1, RARB, PRRX1, ETS1, LMX1A, PBX1, KLF9, STAT6, FEV, FLI1, MECP2, PAX8, TAL1, STAT3, NR4A1, ESRRG, TFAP2A, SMAD2, FOXO3, THRB, FOXA3, NKX6-1, NFIB, GLI2, ZBTB16, THRA, RFX3, NR1H4, KLF3, CBFB, VAX1, NR1H2, SOX18, FOXC2, FOXP2, ISL1, PLSCR3, SIX3, ZFPM2, NFYA, ID2, DBX2, SOX9, ARID3A, ATF5, RFX5, KLF12, SHOX2, SMAD3, ZNF804A, GLIS3, FOXB1, CUX1, NFAT5, TWIST1, ATF4, ZNF750, SP4, BATF, SOX11, IRX1, FOXC1, IKZF3, KLF4, MSX2

Column: mmc6.xlsx-Dopaminergic_neurons-ITF
Genes (13): PKNOX2, PEG3, KLF12, LMX1B, PBX1, ZFHX4, CUX2, POU3F2, HIVEP3, BACH2, BNC2, MYT1L, EBF3

Column: mmc6.xlsx-Dopaminergic_neurons-STF
Genes (10): NFE2L1, ATF2, ARNT2, PURA, E2F3, HIF1A, MTF2, NCOA1, PURG, HMGN3

Column: mmc6.xlsx-LSCs-ITF
Genes (9): BNC1, ASCL2, FOXP2, SOX15, PAX6, TP63, BCL11A, GRHL2, OTX1

Column: mmc6.xlsx-LSCs-STF
Genes (9): NR4A1, TET2, IRF3, RELA, NCOA1, MAZ, REST, ELF1, USF2

Column: mmc6.xlsx-CECs-ITF
Genes (12): FOXP2, GRHL3, PAX6, GRHL1, SOX15, TP63, ZBTB43, OVOL1, KLF15, BHLHE41, IKZF2, FOXQ1

Column: mmc6.xlsx-CECs-STF
Genes (9): MXD1, ETS2, IRF6, TET2, MBD2, NFKB1, ATF3, SMAD3, EPAS1

Column: mmc7.xlsx-D_Alessio_et_al-Predicted_TFs
Genes (13): HEY1, PAX2, TFEC, GATA4, PAX5, NKX2-5, FOXA2, E2F7, CEBPB, TAL2, NR1H4, KLF15, MYOD1

Column: mmc7.xlsx-D_Alessio_et_al-Unnamed_2
Genes (13): EGR1, HMGA1, FLI1, HIF1A, STAT1, TFCP2L1, SP1, RELA, GATA4, IKZF3, RXRA, NR3C1, SIM1

Column: mmc7.xlsx-D_Alessio_et_al-Unnamed_3
Genes (13): IRF8, ANKRD1, RUNX1, YBX3, SIX1, POU2F2, MYBL2, HAND2, MECOM, EGR2, EMX1, KLF15, HNF4A

Column: mmc7.xlsx-D_Alessio_et_al-Unnamed_4
Genes (14): SMAD2, TCF12, TBX5, IRF1, BCL11A, SIX1, TCF7L1, HIF1A, NR0B2, HNF4A, SMAD3, CEBPA, SMAD5, SPIB

Column: mmc7.xlsx-D_Alessio_et_al-Unnamed_5
Genes (14): FOXA2, MYF6, PROX1, PAX8, FOXM1, ASCL2, IRF4, SOX17, TBX5, SOX6, GATA6, IKZF3, ATF3, HOXC9

Column: mmc7.xlsx-D_Alessio_et_al-Unnamed_6
Genes (14): E2F5, ATF2, MYOD1, CUX2, FOSL1, SRF, SMAD3, SIM1, EBF2, SMAD5, SPI1, TRPS1, MEF2A, HHEX

Column: mmc7.xlsx-D_Alessio_et_al-Unnamed_7
Genes (14): BACH2, ZNF267, HNF1A, SP140, ONECUT2, TBX1, LMO1, ATF4, FOXH1, HEY2, HIF1A, HNF1B, HHEX, PITX3

Column: mmc7.xlsx-D_Alessio_et_al-Unnamed_8
Genes (13): MEF2C, RUNX3, HOXB1, SREBF2, NR1H3, ZGPAT, NFE2L2, PTTG1, SOX5, SMAD2, FOXC1, PITX2, ZEB2

Column: mmc7.xlsx-D_Alessio_et_al-Unnamed_9
Genes (14): SOX11, FOXO3, TCF21, ELF4, ATF2, HAND1, PRDM4, IRF8, HNF1B, MEF2C, SOX18, BACH2, NR1I3, MYOG

Column: mmc7.xlsx-D_Alessio_et_al-Unnamed_10
Genes (14): BATF, ETV3, TBX1, PBX3, MTF2, GATA6, ATF5, TCF3, SALL4, MITF, NR1H2, IRX4, TFDP1, IKZF1

Column: mmc7.xlsx-Mogrify_CellNet-Predicted_TFs
Genes (19): GATA4, HEY1, ONECUT1, PROX1, RUNX1, SMYD1, MYOG, SPI1, EP300, EMX1, ERG, HNF1B, MITF, PAX5, FOXA2, NKX2-5, SOX17, SIX1, ELF3

Column: mmc7.xlsx-Mogrify_CellNet-Unnamed_2
Genes (20): SMAD1, NCOA1, BACH2, SPI1, IRF4, SRF, RXRA, HSF5, TBX20, HNF4A, MYF6, FOXQ1, FLI1, MYOD1, PAX8, HIF1A, BCL6B, HEY2, IRF1, NR1H4

Column: mmc7.xlsx-Mogrify_CellNet-Unnamed_3
Genes (21): TRPS1, HNF1B, HOXA9, HAND2, IRF8, MYOG, SMAD6, VGLL2, PAX5, SOX6, IRF4, NR1H4, HOXB7, POU2F2, CREB3L3, MECOM, KLF15, PITX3, HOXD1, TBX20, VAV1

Column: mmc7.xlsx-Mogrify_CellNet-Unnamed_4
Genes (19): TBX5, FOXA2, HOXA7, SMAD5, TAL1, MBD4, BCL11A, TCF7L1, POU2AF1, HIF1A, SOX17, MEF2C, CEBPA, IKZF1, NFYB, MLXIPL, SMYD1, HOXB6, TEAD4

Column: mmc7.xlsx-Mogrify_CellNet-Unnamed_5
Genes (19): MAFB, FOXD1, HNF1A, SPIB, ID1, IKZF3, HHEX, CEBPA, MYOD1, JUNB, FOXH1, FOXA2, HNF4A, SALL1, HOXB7, MYBL2, PROX1, HOXC8, IRX4

Column: mmc7.xlsx-Mogrify_CellNet-Unnamed_6
Genes (20): SOX8, RELB, SMAD2, ONECUT1, IRF1, SPI1, TBX1, HIF3A, TCF7L2, MEF2A, TFEC, SP140, SATB1, HMGN3, ZHX2, SOX17, ONECUT2, EPAS1, GATA6, NR5A2

Column: mmc7.xlsx-Mogrify_CellNet-Unnamed_7
Genes (21): RRN3, ZEB2, HEYL, CEBPA, DBP, FOXA3, HOXB5, SOX18, MYOG, RORC, HNF1B, BATF, NR2F2, HOXD8, BACH2, IRF1, SIX2, REL, SOX11, TEAD1, PBX1

Column: mmc7.xlsx-Mogrify_CellNet-Unnamed_8
Genes (18): SNAI3, IRX3, TET2, BNC1, NR2F6, TBX15, SOX5, MTF2, IRF5, ATF5, JUNB, E2F5, TFDP1, TFAP2B, HNF1A, NR2F1, IKZF3, PRDM4

Column: mmc7.xlsx-Mogrify_CellNet-Unnamed_9
Genes (14): HOXA9, NFYA, SALL4, NKX2-5, FOXC1, ZNF548, ESRRG, HOXA5, HOXD3, FLI1, RORC, LBX1, HOXC6, LYL1

Column: mmc7.xlsx-Mogrify_CellNet-Unnamed_10
Genes (14): MLXIPL, HOXB4, BHLHE41, BACH2, ESRRA, FOXI2, NFIB, HAND1, SCX, RXRG, HNF4G, SMAD5, AHR, POU2AF1

Column: mmc7.xlsx-Cardiomyocyte_maturation_marker-Genes
Genes (19): CYGB, BIN1, PLN, ACADL, JPH2, CACNA1C, GJA1, HADH, DECR2, MYL2, MYH7, TNNI3, CPT2, HACL1, SLC27A2, SLC8A1, MAPK14, AUH, EHHADH

Column: mmc7.xlsx-Fatecompass-Unnamed_1
Genes (10): POU3F3, E2F7, E2F8, MNT, OTX1, ARID5A, PAX9, RELB, CREB3L1, HOXB4

Column: mmc7.xlsx-Fatecompass-Unnamed_2
Genes (10): RUNX1, NR3C1, GATA2, NFE2L2, TAL1, STAT5A, GATA1, RUNX2, TCF3, FLI1

Column: mmc7.xlsx-Fatecompass-Unnamed_3
Genes (10): E2F3, BATF3, ZBTB33, RUNX3, CHD2, CXXC1, HSF1, SOX13, GZF1, TFCP2

Column: mmc7.xlsx-Fatecompass-Unnamed_4
Genes (10): MAX, TAL1, SOX6, TCF3, ELF1, NR1H2, GATA1, MAZ, KLF1, KLF3

Column: mmc7.xlsx-Fatecompass-Unnamed_5
Genes (10): ZBTB18, NR1H4, MTF1, CXXC1, CEBPA, HNF4A, CUX1, NFIA, THRB, HNF1A

Column: mmc7.xlsx-Fatecompass-Unnamed_6
Genes (10): ONECUT2, CEBPA, PROX1, CEBPB, SREBF1, NR1D1, FOXA3, RORA, ESR1, NCOA2

Column: mmc7.xlsx-Fatecompass-Unnamed_7
Genes (10): ZKSCAN3, FOXO3, ZBTB12, HSF1, SOX13, RUNX1, GZF1, HOXA9, TFCP2, CXXC1

Column: mmc7.xlsx-Fatecompass-Unnamed_8
Genes (10): PBX1, SNAI1, SMAD3, CEBPB, STAT1, ETS2, IKZF1, MAX, ASCL2, NR3C1

Column: mmc7.xlsx-Fatecompass-Unnamed_9
Genes (10): CEBPG, AR, ISX, HMGA2, CEBPB, FUBP1, SREBF2, DMC1, NANOG, GATA6

Column: mmc7.xlsx-Fatecompass-Unnamed_10
Genes (10): NEUROD1, ASCL2, BPTF, TFDP1, TEAD1, NKX2-2, MBD4, ZKSCAN1, ZBED1, ATF2

Column: mmc7.xlsx-Fatecompass-Unnamed_11
Genes (10): HSF1, PRDM4, POU5F1, HOXA9, SMAD2, THRB, BBX, E2F8, SMAD3, TAL1

Column: mmc7.xlsx-Fatecompass-Unnamed_12
Genes (10): STAT1, KMT2A, IRF4, CTCF, YY1, IKZF1, EBF1, FLI1, TCF3, PAX5

Column: mmc8.xlsx-Sheet1-TF
Genes (1492): ZNF761, ELF3, CEBPB, MRTFB, ZBTB39, CDX2, ZNF3, FOSB, SOX12, ZNF561, CTCFL, TBX5, ZNF124, ZNF736, ZFP64, HINFP, SOHLH1, ZFP57, TFAP2A, GATA4, SPZ1, ZNF813, TEAD4, ZNF431, RREB1, HOXD10, ZNF480, ZNF195, ZNF655, FOXO4, UNCX, DBX2, ZNF559, TBX20, ZNF225, SP7, NFYA, ADNP, ZBTB38, ZIM3, NKX2-3, TFAP2D, ASCL4, ZNF827, DLX5, ZNF18, NANOG, STAT5A, ZNF789, ZNF177, ZBTB37, ATF2, MYPOP, ZNF48, ZNF316, ZNF607, KLF4, NR2E3, MEIS2, ZNF350, SALL4, ZBTB14, ZNF674, RFX6, ZNF611, DRGX, IKZF5, RORC, TBX6, PRDM9, KMT2A, HELT, GATA6, SATB1, BCL11B, OTP, TAL2, PRRX1, POU4F2, CBX2, ZSCAN25, ZFPM2, ZNF578, RUNX2, BARX2, THAP2, TBXT, NR0B2, ZNF496, SRF, E2F5, HOXC11, ZNF510, NFATC3, YY1, ZNF366, TAL1, DMRTB1, FBXL19, ZNF66, ZNF765, RELA, ZFP62, FOXO3, NFATC2, ZNF285, ZNF808, THAP9, SREBF2, NCOA2, ZNF468, ZFP82, ZNF548, TWIST2, HOXB4, ZNF564, EMX1, SIX6, GATAD2B, ZNF648, ZNF582, HOXC6, KLF2, ZNF155, ARX, E2F8, CSRNP1, POU3F3, ZNF860, ZNF236, NHLH1, ZNF677, SPIB, THAP7, ZNF430, ZNF304, FLI1, OTX1, TBX4, ZNF283, DMRTC2, ZBTB48, ZNF518B, ZNF181, ZNF467, ZNF688, THAP1, TEAD1, RXRB, TPRX1, ETV7, ZNF71, OLIG3, GBX1, ZNF577, ALX4, ZKSCAN5, ZBTB32, ZNF506, PAX7, ZFP69, ZNF541, THAP11, SOX14, MAFF, ZNF439, PURG, NR2F1, FEZF1, ZNF98, RFX3, HOXC5, TCF23, ONECUT3, NKX3-2, HSFY1, ZNF140, IRF7, RFX5, ZFHX4, PKNOX2, ELK4, ZNF888, FIZ1, MNX1, ZNF558, ZNF710, HOXA10, ZNF600, NKX1-1, ZNF337, MYRF, FOXG1, HOXD1, BHLHE40, DMRT2, ZSCAN16, ZNF317, ZFP90, ZNF875, ZNF235, RAX2, ZNF343, ZBTB24, ZNF517, FOXJ1, ZSCAN5C, BMAL2, IKZF4, JUNB, FOXB1, ZNF396, ZNF442, ZNF239, ESRRA, NR1D1, ZNF318, ZNF770, ZSCAN26, ZNF606, ZNF569, NR1H2, MEF2D, DBX1, SCX, NOBOX, ZNF101, ZNF672, NKX2-5, ZNF491, ZNF444, FOXF2, NR4A2, ZNF670, PRDM16, ZNF716, ZNF85, VAX2, CTCF, KLF8, ZNF114, PAX2, MYOG, ZNF543, ZNF829, ZNF449, SOX21, E2F3, ZNF410, ZNF732, ZNF778, ZNF576, ZNF436, MRTFA, REL, TCF7, ZNF850, MBD2, FOXD4L6, ZNF766, DEAF1, ZKSCAN1, RARG, FOSL1, ZNF570, NFE2L3, ZNF7, ZNF135, NR2C1, GCM2, ZNF423, ZNF471, ZNF514, ZNF717, FOXJ2, GLI2, ZBTB8B, FOXD1, IRF6, ZKSCAN8, NR3C2, ZNF830, HAND2, ZBTB44, ZNF341, NEUROG1, CLOCK, ZNF324, JUND, PDX1, ZNF704, ATF1, ZNF268, ATF5, ZFY, ZBTB26, MEOX1, DMBX1, NR2E1, DLX3, POU2AF1, ZNF783, NEUROD6, ZNF728, ZBTB7B, ZNF266, IRX1, FOXC2, EN1, TCF12, TWIST1, TFEB, TEF, OVOL3, SOX30, ZNF679, IRF3, ZSCAN21, ZNF792, FOXD4, NR0B1, ZNF711, AIRE, KLF3, ZNF432, THAP3, MXD4, DUX4, POU3F2, FOXO6, BCL6B, ZNF45, HES1, TBX22, ZIC3, FOXA1, ZNF544, ZNF502, MESP2, LBX1, PPARD, SHOX2, ZSCAN1, MLXIP, ZNF627, NKX2-4, IRF1, ASCL3, OSR2, SPI1, HOXA6, PBX1, SOX1, FOXL1, NR2C2, ZNF680, RHOXF1, ZNF800, UBP1, ZNF747, HSF2, IRX3, DBP, RFX2, OLIG2, ETV1, HLX, TEAD2, ZNF257, ZSCAN20, CGGBP1, CEBPG, OLIG1, FOXP1, SOX3, ZNF284, EVX2, E2F6, ZNF300, HSFX1, ZNF773, ZNF527, SP3, ZNF117, GATA2, KLF13, ZNF681, ZNF419, ZXDC, EN2, ZNF440, ZNF81, E2F1, GATAD2A, ZNF567, ZKSCAN4, ZNF556, ZNF786, MSGN1, ZBTB17, ZGLP1, ZNF883, MEIS3, ZNF584, ETV5, NFIA, ETV3, FEZF2, ZSCAN5B, SIX1, KLF5, ZNF519, LBX2, ZNF843, ZNF784, ZNF610, ZNF585A, CUX1, GLMP, POU5F1, HOXA5, DZIP1, HES5, SREBF1, MIXL1, TCF24, RHOXF2, ZNF264, ZNF575, TFAP4, GSC, ZNF696, TEAD3, SALL3, BHLHE23, ZNF30, ARNT2, ZNF814, ZNF233, NFAT5, ZBED1, NKX2-2, CEBPD, ONECUT2, TSHZ1, ZNF133, ZNF799, RARB, ZNF649, ZNF136, NANOGP8, ZNF493, ZNF469, JAZF1, SHOX, ELK3, RFX4, PRDM13, ZNF28, ZNF625, PURA, ZNF211, NFE2L1, SNAI2, GRHL3, ZNF565, TCF21, NEUROG2, AEBP2, ZNF585B, PURB, ZNF614, NR1I2, ZNF841, ZIC2, NRL, ZNF503, STAT6, BRF2, ZC3H8, ZFP28, ZNF821, ZNF621, ZNF844, HOXD4, CASZ1, ZNF785, THAP10, NCOA1, FOXF1, SCRT2, NR3C1, MYOD1, ZBTB8A, SOX11, ESR2, ZNF385A, FOXC1, HNF4G, ZEB2, RBCK1, DLX1, ATF3, ZNF408, TFDP1, HOXB6, PAX3, ZNF667, ZFP3, ZNF23, POU2F1, ISX, HSFX2, HOXB1, BARX1, NKX1-2, DMRT3, NR1H4, ZBTB2, ZBTB43, FOS, ZNF19, MBNL2, ZNF658, TFAP2E, ZBTB25, HSF1, ZNF791, IRX2, EMX2, ZFPM1, SRY, SALL2, ZNF699, ZNF91, ZNF37A, MAFA, ELK1, ZNF668, ZNF630, KLF16, ZNF92, ZNF705D, DMRT1, ZNF222, FOSL2, DMRTA1, FOXP2, INSM2, JRK, ZBTB18, ZNF528, ATF7, ZNF571, ZIC4, ZNF479, ZNF605, ZIC5, USF3, HOXB5, DLX4, BHLHA15, EVX1, ZNF692, ZNF229, ZNF599, IRX5, MYF5, PHOX2B, ZNF14, FOXO1, ZNF708, ZNF703, ZFP91, MAX, GLI4, THRA, ZNF83, ZNF24, BATF, HES4, ZNF474, FOXD2, ZNF385C, FOXJ3, ZNF451, NFYC, ZNF772, VDR, ZSCAN32, ZXDA, KLF6, HES2, TLX3, HOXD12, ZNF560, ARID5B, HOXA4, ZNF665, LHX8, ZNF646, VAX1, ZNF549, NFE2L2, ZBTB35, PRDM14, USF1, IRX6, PROX1, ZNF391, ZNF592, RARA, RFX1, ZNF562, RXRA, SOX10, HOXC12, MBD1, ZNF33B, CREB3, ZNF416, SLA2, ZNF705A, ZBTB34, TBX10, ZBTB46, ATOH1, ZNF160, SIX2, HOXB8, ZNF296, GBX2, ZNF333, FOXR1, PRDM8, FOXQ1, PROX2, YBX3, ZBTB11, CREB1, ZNF180, NFE2, HES7, ZNF730, HAND1, PITX1, ZBTB21, LMX1A, ZNF563, DUXA, ZNF112, ZNF689, ZNF675, MYC, ZNF654, NFKB2, ZBTB7A, ZNF726, GSC2, ZNF256, HIVEP2, ZNF879, ZNF714, ZNF267, EHF, E4F1, HOXB13, ZNF512B, MXD3, MSX1, ZNF404, ZNF775, POU2F3, SLC2A4RG, SMAD3, ZNF148, POU6F2, SOX18, ZBTB20, CSRNP2, ZFP2, SOX8, FOXN2, AR, PRDM2, NOTO, RUNX1, YY2, ZNF182, ZNF132, ZNF583, IRF9, HNF1A, ZNF2, FOXD4L3, CARF, TFAP2C, THAP8, ZBTB7C, ZXDB, MLXIPL, AHRR, ZNF354A, PRDM15, HOXD11, ZNF12, TBX21, ESRRG, CREB3L4, RFX8, ZNF189, TP63, BATF3, SMAD4, MYSM1, THAP12, ZNF521, FOXD3, ZBTB1, SOX6, PRDM5, MYBL1, ZNF780B, FOXE1, MBD3, BCL11A, GLIS2, SIX3, NAIF1, ZBTB49, ZBTB33, BNC2, ZNF75A, ZNF596, ATMIN, LMX1B, ZSCAN23, ZNF22, ZNF282, SP4, ATF6B, HMX1, ZNF624, STAT3, ZNF804B, ZNF551, ASCL5, NANOGNB, ZNF550, ZKSCAN2, OSR1, PAX1, ZNF214, ZNF415, ZNF93, PEG3, ZNF99, ZNF362, PRDM1, ZNF660, ZNF346, ZNF669, OVOL1, ZNF684, ST18, NFIC, LHX2, ZNF594, ZNF143, ARID3A, ZNF397, GFI1B, ZNF217, DLX6, TET1, ZNF589, ZNF302, SP8, PHOX2A, POU3F1, ZNF865, ZNF32, ZNF277, NKX2-1, FOXP4, POU1F1, NKX6-1, ZNF385D, CAMTA2, ZSCAN22, ZNF697, ZNF853, CAMTA1, ZNF461, ELF1, SETBP1, BSX, RHOXF2B, ZNF79, ATOH8, ZNF26, ZNF628, NKX3-1, CRX, PROP1, ZNF213, STAT2, CREB3L1, ZNF276, BARHL1, NFIX, ZNF462, ZFX, HOXA11, ZBED3, MAF, NR5A2, ZNF671, OTX2, ZNF566, ZNF441, ZNF831, RUNX3, OVOL2, ZNF382, ZNF653, ZNF70, ZBTB41, ZNF700, NR1D2, NEUROD4, GLIS3, ZNF473, ZNF780A, CREM, ZFHX2, FOXN1, POU4F1, ESX1, TCF20, ZNF184, ZNF418, ZNF880, ZNF615, NR5A1, ARNT, ZNF554, HIC2, HOXA3, CIC, SMAD2, ZBED6, MTF1, HLF, MXI1, ZNF329, ZNF358, TBX1, ZSCAN4, ZNF707, MYB, AEBP1, ZNF470, ZNF224, ETS1, HOXC9, ZNF280D, HMGA1, USF2, ZNF84, FEV, ZNF492, GABPA, ZNF334, HOXA1, ZNF74, CREBL2, ZNF226, ZNF90, ZNF534, ZNF438, FOXS1, LTF, NKX6-2, GATA1, AKNA, NKX2-6, HOXC13, ZNF682, KLF14, ZNF205, ZNF573, ZNF138, ZNF275, ZNF263, ZNF750, ZNF740, ZNF324B, PATZ1, YAP1, NKX6-3, MTERF4, EBF4, THAP5, KLF10, ZNF107, ZKSCAN7, ZBTB45, MAFB, MYCN, ZNF623, ZNF735, ZFP30, SOX17, FOXD4L4, ZNF737, JUN, YBX1, BPTF, TBX19, LHX6, ZNF254, PRDM4, ZNF354B, KLF15, HSF5, PPARG, ISL1, NRF1, TCF7L1, ZNF426, CEBPZ, ZNF274, ZNF280A, ZNF77, ZBED4, SNAI3, ERG, MTERF1, GLI1, ZNF460, ZNF395, ZNF219, ZNF846, IRF8, NCOA5, ZNF414, PBX4, ZNF488, ZNF232, ZNF641, NR4A1, POU5F2, LHX9, SIX5, SEBOX, IRF5, BNC1, ZNF626, ZNF497, BACH2, GRHL2, THRB, GATA5, ARID3B, MYT1L, ZNF433, SRCAP, ZNF248, ZNF157, TBX15, ELF4, ZNF823, MEF2A, ASCL2, ZNF616, ZNF678, ZNF35, ZNF134, TFE3, DACH1, STAT5B, HMGA2, ONECUT1, ZNF746, ZNF347, ZNF586, ZIC1, MTERF3, ZNF618, ZNF764, CREB5, ZNF141, ZNF207, ZNF292, PAX6, ZNF41, ZNF529, E2F7, ZFP14, GFI1, ESRRB, ZNF536, FOXI3, ZNF837, ZNF547, MAZ, NHLH2, MEIS1, RAX, MAFG, ZNF417, ZNF326, ZNF609, NR2F6, ZNF524, FIGLA, ZNF215, ZNF227, GATA3, ZNF518A, PAX5, ZNF546, MXD1, FOXR2, ZNF805, ZFP69B, ZNF790, ZNF836, ZNF776, EBF2, SOX2, RFX7, HIC1, ZNF513, ZNF428, ETV4, TBX2, POU6F1, ZIM2, CBLL2, PRRX2, NFIL3, HOXA13, ETV6, HOXD8, ZKSCAN3, HIF3A, E2F2, AHR, ADNP2, ZNF721, STAT4, ZNF695, RORA, HMBOX1, EGR1, INSM1, ZNF34, LEF1, PAX8, MNT, ZNF540, MEF2B, ZBTB16, SOX4, VEZF1, TFDP3, ERF, MTF2, ZNF568, FAM170A, ETV2, CEBPE, MBD4, ZBTB42, MYRFL, ZNF230, ZNF619, ZSCAN30, ZSCAN29, PRDM12, LHX4, ZNF44, ZNF281, ZNF175, HESX1, NFKB1, SOHLH2, TCF15, HMX2, REST, ZNF280C, HEYL, ZFP42, ZNF487, ZNF687, ZNF394, ZNF701, TFAP2B, ZNF729, ZSCAN12, ARGFX, THAP4, SP1, BAZ2A, NEUROD1, SMAD5, ZNF771, KLF17, NFIB, ZNF777, SOX15, ZBTB12, SIM2, FOXA2, ZNF683, ZNF516, ZNF555, ZBTB3, ZNF581, NEUROD2, DNTTIP1, ZNF500, EBF3, ZNF552, HMGN3, HOXB7, MEOX2, BCL6, ZNF501, ZNF253, MYCL, FOXM1, MLX, ZNF587B, ZNF644, DACH2, ZGPAT, KLF1, ZNF443, MYBL2, ZSCAN31, ZBTB5, EPAS1, ZNF852, ZNF273, ZNF174, CREB3L3, TSHZ3, FOXN4, IRF4, HOXD9, TTF1, ZNF445, LHX3, ZNF597, SP6, ZNF407, TCF4, ZNF169, SIM1, ZNF367, PBX2, KMT2B, ZNF322, ELF2, CDX1, HOXB3, HIVEP3, PAX9, HDX, ZNF483, POU4F3, FOXL2, ZBED2, ZNF197, YBX2, TCF7L2, TP53, ZNF580, MZF1, MESP1, FOXI1, ATF6, BARHL2, ETV3L, BBX, HES3, ZNF768, NR1H3, ZNF165, ZFP92, ARID2, ZNF709, ZNF620, SCAND3, ZEB1, ZNF490, HOXB9, EGR4, ZNF200, ZNF486, LYL1, ZUP1, ZNF724, BATF2, TSHZ2, XBP1, ZNF146, HSFY2, FOXP3, SALL1, KLF12, ZBTB6, PA2G4, TFDP2, ZFP41, BHLHA9, ZNF691, ZNF17, FOXN3, HOMEZ, LHX5, ZNF446, ZNF587, ZNF595, MSX2, HOXA2, ZFHX3, ZNF845, ZNF202, SOX7, TCFL5, EOMES, HMG20B, SMAD9, ZFP37, HMG20A, ZNF526, MITF, FOXH1, IRF2, TP73, VSX1, ZNF706, ZSCAN9, ZNF251, ZNF579, SPDEF, EGR2, MYNN, PLAGL2, ZNF100, GSX2, ZNF80, FOXD4L1, ZNF383, ZNF420, ZNF574, FOXK1, ZNF532, ALX1, MBD6, ZNF454, BHLHE41, WT1, HHEX, VENTX, SCRT1, PRDM6, KLF11, ZNF530, ZBED5, ZNF485, NEUROG3, ZNF557, ZNF20, NCOA3, FOXA3, BHLHE22, ZNF572, ZNF507, ZNF878, NFXL1, ZNF234, ZNF57, SPIC, ZNF816, ZNF8, HOXD13, GCM1, ZSCAN10, GLI3, FOXK2, MKX, ELF5, HES6, FOXD4L5, SMAD1, SATB2, ZNF16, SMAD7, CEBPA, SOX9, ZNF286A, FOXI2, HOXD3, ZNF43, ZNF891, STAT1, ALX3, SIX4, KLF9, ZNF652, PREB, ARID3C, ZNF804A, HIF1A, BMAL1, ZNF69, ZNF154, HMX3, ZNF354C, TLX1, HOXC4, MAFK, NFYB, ISL2, ZNF793, ZNF718, LEUTX, GSX1, ZSCAN18, ZNF331, ZBTB10, ZNF629, CHCHD3, BAZ2B, ZBTB40, IKZF3, ZNF512, PRDM10, ZNF76, ZNF319, DLX2, ATF4, NFATC4, ZNF763, PTF1A, DPRX, VSX2, TBX18, PLAG1, ZNF598, DDIT3, TBR1, IKZF1, ZNF250, ZNF280B, DRAP1, NR4A3, GLIS1, RBPJL, CUX2, BACH1, POU2F2, HOXB2, SOX5, ZNF713, THAP6, ZNF664, ZNF705B, NFATC1, FOXE3, ASCL1, ZNF774, HOXC10, ZSCAN5A, HOXC8, ZNF223, PPARA, MTERF2, ZNF398, HEY1, MYF6, CREBZF, ZNF142, HIVEP1, ZSCAN2, ZNF260, ZNF705G, ZNF613, GRHL1, PKNOX1, RORB, IKZF2, ZNF782, PAX4, TBX3, SP2, PLAGL1, ZNF287, BMI1, ZNF525, PBX3, ZNF676, ZNF662, PITX2, TRPS1, KLF7, ESR1, NR2F2, ZNF727, ZNF75D, ZNF33A, TFCP2L1, HOXA9, ZBTB47, ZNF749, ZBTB4, FOXB2, ZNF25, NCOA6, HOXA7, ETS2, PITX3, PLSCR1, RELB, ZNF835, FLYWCH1, MYT1, POU3F4, SNAI1, RXRG, ZFP1, POU5F1B, ZNF425, ZNF608, ZNF429, NR6A1, ARID5A, HNF1B, HEY2, ATOH7, SP9, EGR3, TET3, TFEC, IRX4, ZBTB9, RBPJ, TRERF1, DMRTA2, EBF1, NKX2-8, ZNF320, NR1I3, MECOM, PGR, SP5, ZNF345, CREB3L2, TFCP2, SOX13, ZNF335, MECP2, TCF3, ZNF221, JDP2, TLX2, ZNF311, LHX1, MEF2C, HNF4A, E2F4, ZNF384, HSF4, ZNF787, ZNF365, MGA, CDX4, ZNF121, ZNF484, ZNF208, ZNF212, ZBED11, ZNF511, ZBTB22, ZNF639, ZNF385B, TET2
